Gene lists read by software from the paper's tables and supplementary files (Rummagene). Names were converted to human gene symbols, whatever the organism studied; row order is not kept.

Genes (7): KIF2C, GAPDH, PBK, NUF2, RAD51AP1, DEPDC1, KIF20A
Column: jcav12p0899.nxml--Target
Caption: Table **5**  Prime sequencesgeneGAPDHPBKKIF2CNUF2KIF20ARAD51AP1DEPDC1

Paper: PMC7778544
